Paper: PMC9274011
Gene lists read by software from the paper's tables and supplementary files (Rummagene). Names were converted to human gene symbols, whatever the organism studied; row order is not kept.

Column: Table_1.docx-0-Gene
Caption: A total of 26 RNA modification “writers” were identified based on previous research (36). **Table S1**  Click here for additional data file
Genes (26): ADAR, ADARB1, ADARB2, CFI, CLP1, CPSF1, CPSF2, CPSF3, CPSF4, CSTF1, CSTF2, CSTF3, METTL14, METTL3, NUDT21, PABPN1, PCF11, RBM15, RBM15B, TRMT10C, TRMT6, TRMT61A, TRMT61B, VIRMA, WTAP, ZC3H13

Column: Table_1.docx-1-Unnamed_0
Caption: A total of 26 RNA modification “writers” were identified based on previous research (36). **Table S1**  Click here for additional data file
Genes (6): ADNP, DYRK1B, GFPT2, PLCH1, ZFHX4, ZNF429

Column: Table_1.docx-2-id
Caption: A total of 26 RNA modification “writers” were identified based on previous research (36). **Table S1**  Click here for additional data file
Genes (8): ACSM3, ADNP, DYRK1B, GFPT2, PLCH1, PRKG1, ZFHX4, ZNF429
